Gene lists read by software from the paper's tables and supplementary files (Rummagene). Names were converted to human gene symbols, whatever the organism studied; row order is not kept.

Genes (353): MGAT3, PI4K2B, RNFT1, P4HB, CHST10, CLEC16A, USO1, GALNT10, FKTN, TMEM230, TMEM165, GOLGB1, FKBP9, SEC24C, KIAA0319L, CPE, SLC35B2, GALNT5, UBIAD1, MGAT1, PRRC1, TPST2, RHBDD2, CHSY1, JTB, KDELR2, RAB1B, TMED7, GALNT7, GALNT11, SLC35A3, GNPTG, FUT8, ZDHHC7, NAGPA, RAB6A, DSE, FAM20B, ERGIC1, FAM3A, QSOX2, COPB2, LYPLA2, TVP23B, TGFB1, ZDHHC12, INPP4A, USP33, ST3GAL6, BET1L, TSPAN13, GLT8D2, MAN1B1, SGMS1, ERGIC2, RNF122, CLSTN1, GOPC, ZDHHC17, MGAT4A, TWSG1, GPR107, POFUT3, GOLM1, GOLGA5, TMED2, GDF15, GCC2, UXS1, B4GALNT1, RGP1, SLC9A8, GALNT12, B4GALT2, BET1, RNF128, B4GALT4, PDIA3, RAB2B, GLT8D1, NIPA2, SLC35A1, B4GALNT3, ATP6V0A2, QPCTL, EXTL3, GOLGA1, FUT4, SLC71A1, AP1G1, GPR180, B4GAT1, ERGIC3, TMEM167B, RAB2A, C1GALT1, ST3GAL1, TMEM59, SERPINH1, ST3GAL4, PGAP4, GORASP2, GALNT14, CST3, CASD1, SLC35A2, MAN1A2, B3GNT2, B3GALNT1, PAQR3, CHST12, TMEM181, CPD, COPG2, ST3GAL3, MGAT2, TMED9, SLC10A7, MGAT4B, TMED5, TMED4, LMAN2, RAB18, MAN2A2, YIF1B, RXYLT1, WDR11, GALNT18, CANT1, GPR108, RAB15, MAN1A1, MANSC1, B3GALT6, EXT2, CHST14, ENTPD4, CRELD2, HS2ST1, COPG1, ENTPD7, FAM91A1, B4GALT5, SLC61A1, APOE, HLA-DRB1, NEO1, SPPL2B, PPM1L, STX10, GALNT4, ST3GAL2, MANEAL, B4GALT7, GNPTAB, TMF1, BPNT2, SLC35G2, IGFBP7, ATP7B, SEC24D, NDST1, ATP7A, SLC35E1, KDELR3, YIPF1, ENTPD6, VAMP4, GALNT13, BSDC1, SEC24A, OSBP, MPPE1, GOLM2, SEC22A, LARGE1, NDST2, SLC30A7, KIAA2013, CHPF, RNF121, NUCB1, FKRP, TMED10, VTI1A, GBF1, GOLIM4, SPPL3, YIPF4, PLEKHA3, ITM2C, GJA1, SLC30A6, GORASP1, TMEM87A, SNX17, GALNT1, TBC1D23, SEC24B, GLMP, TPST1, SEC16A, CALU, CHPT1, CHST3, XYLT2, ZDHHC3, COPZ1, ACBD3, POFUT2, SLC35C1, ANKRD40, HS6ST2, TSPAN3, ST6GALNAC4, UGCG, SGMS2, TM9SF3, ZFPL1, STX16, COPB1, PDIA6, COPA, SEC22B, GOLT1B, RER1, GLCE, TM9SF2, KDELR1, MBTPS2, GALNT2, YIPF3, TMEM168, TMEM115, MGAT5, RIC1, EXTL2, B4GALT1, SYS1, MBTPS1, CUX1, ATP2C2, LMAN2L, EBAG9, NUCB2, CSGALNACT2, DYM, FNDC3B, NDFIP1, WWOX, SDF4, SACM1L, FURIN, LMAN1, ITM2B, ARL5A, TMED3, GALNT6, ZDHHC16, FAM20C, ATP2C1, AP1AR, VPS45, B4GALT3, FAM3C, AP1S1, GALNT3, CHID1, CHSY3, ZDHHC21, PI4K2A, GOLPH3, SLC35B1, CERT1, AP1S2, MAN1C1, OSBPL11, DIPK2A, C1GALT1C1, GALNT16, CLU, SLC39A9, ST6GAL1, MAN2A1, QSOX1, TM9SF4, ST6GALNAC3, SLC9D1, SFT2D3, YIPF6, PGAP2, RABAC1, ARL5B, TM9SF1, COPE, JAG1, BLZF1, B4GALNT4, SLC30A5, SLC38A10, MYDGF, CHPF2, GOLGA4, GPHRA, ARF5, CHST11, PXYLP1, SPRYD7, GOSR1, GOSR2, GLG1, ZDHHC23, GANAB, PLEKHA8, GOLGA2, SEC23A, GOLGA3, GXYLT2, TMEM167A, SLC39A11, NAPA, SCYL3, SCFD1, IER3IP1, TRIP11, PAM, TMEM87B, RAB31, OSBPL9, SELENOI, APP, B3GAT3, LYSMD3, POMGNT1, CHST6, MANEA, ARL1, ZDHHC13, RAB1A, YIF1A, EXT1, ARFRP1, SLC35E2B, TGOLN2, GCNT1, RAB33B, UST, CHST7, STX5, TMED1, ARCN1, ERP44, NSF
Column: elife-111393-supp1.xlsx-Table_N-Gene_names

Paper: PMC13811680
